Paper: PMC6205824
Source: Rummagene, which extracts columns of genes from supplementary tables. Genes are given as human symbols even where the study used another organism, and not in the table's order.

Column: mmc12.xlsx-Table_S15-Supplemental_Table_S15_Network_analysis_using_time_course_data_from_WT_and_miR-124_KO_0_dpi_to_4_dpi_n_7_Related_to_Figure_6
Caption: et al., 2017 was used to calculate the wTO of the (target-) TF-TF networks (**Table S15**)  Table S15. Network Analysis Using Time Course Data from WT and ΔmiR-124 (KO), 0 dpi to 4 dpi, n = 7, Related to Figure 6
Genes (622): ABCA2, ACTL6A, ACVR2B, ADAR, ADNP2, AEBP1, AFDN, AFF4, AIP, AKAP8L, AKAP9, ALYREF, APBB2, APEX1, ARC, ARID2, ARID3B, ASCC3, ASF1B, ASH1L, ASXL2, ATF6, ATF7IP, ATG4B, ATM, ATMIN, ATN1, ATOH8, BAG1, BCL11A, BCL9L, BCLAF1, BCOR, BDP1, BHLHE23, BMP4, BMP7, BNC2, BPTF, BRPF1, BRWD1, BTBD6, BTG2, BUD31, BZW1, C19orf25, CALCOCO1, CALR, CASK, CBL, CBX2, CBX5, CCAR1, CCDC85B, CCDC88B, CCNT2, CCT4, CDK2, CDK9, CDKN1A, CDKN1B, CDKN1C, CDX2, CEBPD, CENPF, CHAF1A, CHD4, CHD6, CHD7, CHD8, CHD9, CIAO1, CIRSR, CITED1, CITED2, CLOCK, CNOT1, CNOT6, CNOT7, CNOT8, COIL, COPS2, CREM, CSDC2, CSRNP1, CTBP1, CTBP2, CTDP1, CTDSP1, CTNNBL1, CUL4B, DDX5, DEAF1, DEDD2, DEK, DENND4A, DEPDC5, DHX57, DIP2C, DNAAF9, DNAJC1, DNAJC2, DNMT1, DNMT3B, DOT1L, DRAP1, DSP, DVL1, E2F1, E2F7, EBF2, ECD, EDF1, EHMT1, EID1, EIF2AK2, EIF3K, ELOB, ELOC, ELP4, ERBB2, ERCC8, ERF, ERMP1, ESF1, ESRRA, EWSR1, FARSA, FBXL19, FGD1, FLNA, FMR1, FOXC1, FOXM1, FOXO1, FRYL, FUBP1, FZD1, GABPB1, GADD45A, GATA2, GLI1, GLI2, GLI3, GLIS1, GLIS2, GMEB2, GTF2A2, GTF3C1, GTF3C3, H1-10, HCFC1, HDAC2, HDAC4, HDAC5, HDAC7, HDGF, HELZ, HELZ2, HES4, HES5, HES6, HEYL, HIVEP1, HMBOX1, HMGA1, HMGB1, HMGB3, HMGN1, HMGXB3, HNRNPA3, HNRNPD, HNRNPR, HNRNPUL1, HOXB2, HP1BP3, HPCA, HPCAL1, HSF1, ID1, ILF3, INF2, ING2, INSM1, IRAK1, IRF3, IRF7, IRF9, IRX1, IRX2, IRX3, JMJD1C, JUNB, JUND, KCNH8, KDM1A, KDM2A, KDM2B, KDM3B, KDM5A, KDM5B, KDM5C, KEAP1, KHSRP, KIAA1549, KLF12, KLF16, KLF7, KLHL25, KLHL3, KNTC1, KRABD5, KRTAP5-1, L3MBTL1, LANCL2, LARP4B, LARP6, LARP7, LCOR, LHX4, LRCH4, LSR, MACF1, MAF, MAF1, MAFA, MAFB, MAFG, MAFK, MAML1, MAP2K3, MBD2, MBD3, MBD6, MCM3, MCM8, MECP2, MED13, MED14, MED16, MED27, MEF2C, MEN1, MFSD12, MGA, MIER3, MIS18BP1, MKRN1, MLLT1, MLX, MMP14, MMS19, MORF4L1, MORF4L2, MPRIP, MRPL12, MRPL28, MRTFB, MSC, MSRB2, MTA2, MTA3, MXD3, MXD4, MYBBP1A, MYC, MYCBP, MYCBP2, MYCN, MYEF2, MYNN, MYRF, MYSM1, NAB2, NACC1, NAP1L4, NAT14, NCOA2, NCOR2, NCS1, NDUFA13, NEUROG1, NEUROG2, NFAT5, NFATC2IP, NFKBIE, NFYB, NLK, NOTCH1, NOTCH2, NPAT, NPM1, NR2C2, NR2F6, NRK, NSD3, NUP62, OLIG2, OLIG3, ONECUT2, PA2G4, PABPN1, PAPOLA, PARP1, PAWR, PAX5, PBRM1, PCGF6, PCNA, PDLIM4, PFDN1, PFN1, PHB2, PHF21B, PHF3, PHRF1, PIAS1, PIAS3, PIAS4, PIKFYVE, PIM1, PKNOX1, PLAG1, PLAGL2, PLRG1, PLSCR1, PLXNA1, PLXNB1, PNRC1, POGK, POLR1A, POLR1D, POLR2D, POLR2E, POLR2H, POLR2J2, POLR2L, POLR3E, POM121, POU2F1, POU2F2, POU3F1, POU5F1, PPP1R13L, PPP2R1A, PPRC1, PQBP1, PRDM14, PRDM5, PREB, PREX2, PRKAR1A, PRKDC, PRPF6, PSIP1, PSMC3, PTBP1, PTTG1IP, PUF60, RAD21, RAI14, RASSF7, RBBP9, RBCK1, RBL2, RBM15B, RBM26, RBM27, RBM5, RBM7, RBPJ, RCAN1, RCOR2, REPIN1, RERE, REST, RFX7, RFXANK, RGS11, RIOK2, RLIM, RNF10, RNPS1, RPL6, RPL7, RPL7A, RPS3, RREB1, RUVBL2, S100A1, SALL4, SBNO2, SCAND1, SCML2, SERTAD1, SERTAD3, SETBP1, SETD1A, SETD2, SF3A2, SIGIRR, SIM1, SIRT2, SIRT6, SIX2, SIX4, SMAD5, SMARCAD1, SMARCB1, SMARCD3, SNAI1, SNAPC4, SNF8, SNRNP70, SNRPA, SNRPB, SNRPB2, SNX6, SOX1, SOX4, SOX9, SP3, SP6, SRA1, SRCAP, SRSF1, SRSF3, SRSF5, SSB, SSBP3, SSBP4, SSH3, STAT5A, STAT5B, SUB1, SUMO1, SUPT5H, SUPT6H, SUZ12, TADA3, TAF10, TAF2, TARBP1, TARBP2, TARDBP, TBC1D2B, TCEA1, TCEAL3, TCEAL4, TCEAL5, TCF15, TCF25, TCF3, TCF7L1, TCOF1, TEAD1, TEAD3, TEF, TERF1, TFB2M, TFDP1, TFEB, TFIP11, TGFB1, TGIF2, THAP11, THAP3, THAP7, TICRR, TLE5, TLX3, TNRC18, TNRC6A, TOP2B, TP53, TP73, TRERF1, TRIM21, TRIM22, TRIM47, TRIM5, TRIM62, TRIM66, TRIM8, TRIOBP, TRIP10, TRMT1, TRPS1, TTF2, TTLL5, TUT4, TUT7, UBE2I, UBE2K, UBE2L3, UBE2N, UBE2V1, UBP1, UHRF1, UHRF2, UNCX, UNK, UNKL, URI1, USP39, VPS72, XRCC6, YBX1, ZBTB12, ZBTB25, ZBTB37, ZBTB45, ZBTB46, ZBTB47, ZC3H11A, ZC3H15, ZC3H18, ZDHHC11, ZDHHC7, ZFAND6, ZFP1, ZFP36L2, ZFP41, ZFP62, ZIC2, ZKSCAN1, ZMIZ1, ZMYND11, ZNF10, ZNF117, ZNF124, ZNF133, ZNF138, ZNF160, ZNF200, ZNF205, ZNF217, ZNF219, ZNF226, ZNF227, ZNF254, ZNF260, ZNF275, ZNF280C, ZNF282, ZNF292, ZNF318, ZNF320, ZNF347, ZNF358, ZNF385D, ZNF41, ZNF419, ZNF428, ZNF429, ZNF431, ZNF439, ZNF444, ZNF445, ZNF470, ZNF507, ZNF512B, ZNF514, ZNF516, ZNF525, ZNF532, ZNF544, ZNF573, ZNF576, ZNF580, ZNF581, ZNF582, ZNF585A, ZNF592, ZNF594, ZNF595, ZNF598, ZNF608, ZNF611, ZNF621, ZNF623, ZNF638, ZNF639, ZNF649, ZNF664, ZNF675, ZNF677, ZNF70, ZNF701, ZNF704, ZNF713, ZNF732, ZNF736, ZNF75D, ZNF761, ZNF765, ZNF766, ZNF775, ZNF778, ZNF780B, ZNF787, ZNF81, ZNF816, ZNF83, ZNF830, ZNF841, ZNF845, ZNF846, ZNF850, ZNF852, ZNF883, ZNF93, ZNFX1, ZNHIT6, ZNRF1, ZRSR2, ZSCAN10, ZSCAN12, ZSCAN23, ZSCAN30, ZYX, ZZZ3

Column: mmc6.xlsx-Table_S9-Unnamed_1
Caption: which contain experimentally validated targets as well as predicted targets (Tables S7, S8, and **S9**)  Table S9. List of High-Probability Targets with Peak Score from AGO2-IP, Differential Expression Analysis (DESeq2), Normalized mRNA Counts from Pre-AGO2-RIP (IN), Mean, and Gene Information, Related to Figure 4
Genes (98): ACAA2, ADGRL1, AKT2, ARF1, ARHGAP4, ASIC1, ATF5, BAX, CALM1, CAMK2B, CCM2L, CCND2, CD164, CDIP1, CERS2, CMTM7, CRTAP, CTDSP1, CYYR1, EEIG1, ELOVL1, EMD, FAM171A1, FAM78A, FBLIM1, FKBP1A, GLIS2, GRM4, GSTK1, GUCD1, HSF1, IFRD2, ITPK1, KIAA2013, LBH, LEMD2, LFNG, LIN28A, MAFG, MAPKAPK2, MTMR10, MYADM, MYLIP, NECAP2, NME4, PDK2, PLEKHG5, PNPLA2, POLR2E, PPM1F, PTBP1, PTPN18, PTTG1IP, RAB34, RASSF4, REEP3, RGS3, RMI2, ROCK1, RPAIN, RPLP1, RPS21, SCAMP2, SCAMP4, SEMA5B, SERINC2, SERTAD3, SH3GLB2, SNAI2, SNX9, SPRED2, SRM, SRSF3, STK11, STX10, STX2, SUMF1, SUMO1, TACC3, TCF3, TIMM50, TMEM134, TMEM63C, TNFRSF10B, TP73, TPD52L2, TRIT1, TSKU, TSPAN15, TUBB6, UBE2G2, UBE2I, UHMK1, UNC5A, VCF1, YKT6, ZBTB18, ZNF787
